Paper: PMC9417225
Source: Rummagene, which extracts columns of genes from supplementary tables. Genes are given as human symbols even where the study used another organism, and not in the table's order.

Column: aging-14-204217-s002.docx-0-Supplementary_Table1_Top_20_co-expression_genes_of_m6A_readers
Caption: further explored the top 20 co-expression genes of each m6A “reader” through cBioPortal database (**Supplementary Table 1**)
Genes (11): HNRNPA2B1, HNRNPC, IGF2BP1, IGF2BP2, IGF2BP3, NKAP, YTHDC1, YTHDC2, YTHDF1, YTHDF2, YTHDF3

Column: aging-14-204217-s002.docx-0-Supplementary_Table1_Top_20_co-expression_genes_of_m6A_readers_1
Caption: further explored the top 20 co-expression genes of each m6A “reader” through cBioPortal database (**Supplementary Table 1**)
Genes (206): AAR2, ACP4, ANKRD17, ANLN, ANP32B, APC, ARFGAP1, ARFGEF1, ARHGEF2, ARID3A, ARMC1, ATP6AP1, BDP1, BEND3, BLM, BOD1L1, BPNT2, BPTF, BRD10, BRIX1, BUB1B, CABLES2, CCDC59, CCNB1, CCNQ, CDC20, CDC42, CDKN2AIP, CENPC, CENPF, CENPK, CENPO, CEP250, CHD1, CIP2A, CKAP4, CNOT11, CNOT6, CPED1, CPNE3, CPSF6, CREBRF, CSNK1G3, CTCF, CYB5A, CYB5D2, CYP8B1, DDOST, DEPDC1B, DLK2, DMXL1, DNAJC5, DNAJC8, DNMT3A, DPY19L4, DUSP9, EFR3A, EIF4G3, ELF2, ELOA, EMC1, EMD, EOLA1, EOLA2, EPC2, ERBIN, ERH, ESR1, FAM3A, FAM50A, FAM91A1, FANCD2, FBXO42, FCHO2, FUS, GMEB2, GPC3, GPN2, GSTCD, GTF3C4, GTSE1, HADH, HAUS7, HNRNPA1, HNRNPA3, HNRNPCL3, HNRNPD, HNRNPH1, HNRNPH3, HNRNPK, HNRNPL, HNRNPU, HPD, HSD11B1, IGF2BP1, IGF2BP2, KIF18A, KIF2C, KIF4A, KLHL9, KNTC1, KPNA6, LAGE3, LAS1L, LRRC1, LSM14B, LYPLA1, MACROH2A2, MAGED1, MCCD1, MCM10, MCTS1, MELK, MFSD2A, MRGBP, MTA3, MTFR1, MTHFD1, MYBL2, NAA10, NAT2, NCAPG, NCOA5, NDRG3, NOP58, NREP, NSDHL, NUF2, NUP54, OTUD6B, P2RX4, PCMTD1, PDZD11, PGGT1B, PHF20L1, PIN4, PJA2, POLK, POLR2B, POU2AF3, PPIP5K2, PPP1R12A, PPP1R8, PRELID3B, PTP4A2, RAB2A, RACGAP1, RAE1, RALGAPB, RAN, RAPGEF6, RB1CC1, RBM27, RBMX, RBMX2, RIF1, RNF113A, RPA2, SALL2, SALL4, SCAF11, SEC24A, SFPQ, SKIC3, SLC25A14, SLC25A46, SMARCAD1, SMARCD1, SNRPD1, SNRPE, SNRPF, SNRPG, SPATA2, SRSF1, SRSF3, SRSF7, STAU2, STX12, SZRD1, TAF12, TAF4, TCERG1, TET2, TGS1, TICRR, TMEM161B, TMEM50A, TPD52L2, TRIM17, TRIM71, TRIP13, TTK, TTLL4, TXLNA, UBA2, UBA6, UBE2W, USP48, UTP11, VBP1, VCPIP1, VPS13B, WDR36, WWP1, ZCCHC17, ZSWIM1
